Paper: PMC7449963
Gene lists read by software from the paper's tables and supplementary files (Rummagene). Names were converted to human gene symbols, whatever the organism studied; row order is not kept.

Column: 41467_2020_18035_MOESM6_ESM.xlsx-Supp_Figure_3-TF_name
Genes (113): RUNX3, MEF2B, MAFG, MNT, CREB3L1, TCF7L2, HINFP, NFIL3, LEF1, NRF1, MAX, NFYA, NR2F2, E2F4, TBX21, ZNF740, IRF2, SREBF1, TBP, IRF4, TEAD1, E2F8, TFAP4, ETS1, NFATC1, ETV5, PKNOX1, MGA, CTCF, KLF13, ETV6, GMEB2, RFX5, CREM, FOSL1, BHLHE40, ZNF143, YY1, IRF1, HES1, TEAD2, REST, ELF1, ELK1, ZEB1, MIXL1, FOXK2, MEF2D, GATA1, GATA2, MITF, ATF4, TFE3, MEF2C, NFYB, MAFK, CEBPG, HLF, RFX1, NFIA, ATF3, ZBED1, FOXA2, GATA4, RELB, HMBOX1, CREB1, RXRB, PBX2, PAX5, TEAD4, GABPA, ZNF384, CUX1, MAFF, RUNX1, CTCFL, FOXA1, ZBTB33, USF1, SP1, ETV1, ZNF24, CEBPA, ESRRA, SRF, HNF1A, EGR1, ETV4, EBF1, HNF4A, E2F6, E2F1, CEBPB, MYCN, TFDP1, TEAD3, USF2, SOX13, MXI1, BATF3, ELF4, NR2F1, RFX3, TGIF2LY, NR2C2, HSF1, MEF2A, ZNF263, HNF4G, PBX3, RBPJ, BCL6

Column: 41467_2020_18035_MOESM6_ESM.xlsx-Figure_2b-name
Genes (570): SOX4, KLF5, DLX6, TBX20, IRX4, LYL1, HOXD8, NFATC2, GMEB1, TFDP1, GATA4, SPZ1, PROX1, LHX1, TWIST2, TBX2, DLX4, PRRX2, MYC, FOXB1, IRF7, NANOG, TP53, FOXO1, HES7, ZNF263, E2F3, HOXA2, ZNF410, SREBF1, SNAI1, NR2F1, ONECUT1, TCF3, HOXA9, E2F1, TBP, MYB, ASCL1, DMBX1, MECOM, ARID3B, IRF8, KLF14, PBX3, EMX1, HOXD13, ZNF85, MLXIP, ELK1, FOSL1, GSC2, HMBOX1, POU2F2, ONECUT2, FOXD2, ZNF41, MTF1, AHR, NKX6-2, RFX5, NEUROG2, KLF6, ZNF394, ZBTB7B, RORA, LEF1, IRX5, FOXK1, HNF4A, OLIG3, NR1H3, IKZF1, DLX5, NFIL3, EBF1, GABPA, MEIS1, YY2, BMAL1, TCF7L2, PITX1, ZNF667, NR3C2, OSR2, ZNF563, PGR, ZIM3, POU3F2, SOX13, NR6A1, FOXJ3, POU2F3, IRX2, ZSCAN31, ETV5, GLIS1, ZFX, EMX2, NFE2, GBX1, VDR, NFE2L1, ELF2, ZNF816, CREM, MLX, STAT2, TFCP2, HDX, FOXP1, MAF, USF2, ETV4, BARHL2, MYBL2, MEIS2, HOMEZ, NKX1-2, SRF, WT1, ZKSCAN1, HOXB5, HLX, CBFB, SNAI2, RXRB, E2F8, MYCN, ZNF768, ZNF423, SOX11, TWIST1, JUND, BCL6, JUNB, ID2, NR4A1, ZNF18, RREB1, CUX1, ZNF680, BARX1, SMARCA1, HOXC12, NR3C1, IRF9, FOXO6, HLTF, EVX2, TCF12, REST, TFE3, CEBPG, BACH2, HOXA4, AIRE, CREB3L1, HOXB2, CLOCK, PPARG, ZBTB7C, NR4A2, HLF, SHOX, NKX2-1, NFYB, ELK3, POU3F1, RARB, LHX8, SOX3, KLF1, ARID3A, NKX2-4, HEY1, ETS1, EN1, TGIF2, TAF1, TEAD2, FOXK2, ZNF490, SOX6, ZNF554, NR5A2, FOXH1, ZNF257, IRF1, TEAD3, OLIG1, STAT6, PRDM6, ZNF143, GATA3, ARGFX, RFX2, ISL1, MGA, E2F2, FOXP2, FOSL2, NFIX, MSX2, HOXC10, FOSB, TGIF1, MZF1, LIN54, PKNOX1, CREB1, ZNF354A, OTX2, HMX1, ZNF770, NR1D1, ESX1, BATF, RARG, CDX1, SMAD4, ALX1, SOX2, MAX, SOX8, TCF4, TFEB, STAT5A, RFX1, BHLHE41, HES2, GSX2, EGR2, ZNF264, NRL, FOXD1, JDP2, ZNF214, NR2E3, CUX2, GATA6, NR2C2, PATZ1, ZFP42, MYF6, GATA5, ETV6, SOX21, IRF4, VAX1, ESR2, HMX2, GMEB2, NR2E1, DUXA, MAFF, HOXB4, TLX2, ZNF341, SOX15, ZNF335, ERF, ATF6, HOXC13, ZNF582, ZNF449, BHLHE23, ELF3, SMARCA5, THAP1, HOXB13, CDX2, ZNF467, TCF7, MNT, MXI1, HNF1B, NR2F2, PDX1, ESRRB, ZNF8, MLXIPL, NR1I3, FOXQ1, ZNF547, TCF7L1, MITF, PLAG1, MIXL1, ELF4, NFE2L2, RELB, ELF1, PKNOX2, BATF3, CTCFL, GBX2, LBX2, RUNX2, FEZF1, DUX4, YY1, HOXB8, GRHL2, ZNF740, TEAD1, CREB3L2, LMX1A, KLF3, RELA, ZNF140, ZNF329, IRF3, ZNF384, KLF4, USF1, EOMES, ARNT, PITX3, CEBPB, AR, SREBF2, HIF1A, ZNF502, SOX17, HOXD9, ZNF436, ARID5B, FOXG1, OTX1, HSF1, PAX5, ZNF250, NFATC4, BHLHE40, POU4F2, ETV3, RFX4, KLF8, ZBTB7A, VENTX, SP8, PHOX2B, NPAS2, ZNF260, HSF2, VEZF1, GLIS3, ZNF350, POU5F1B, ZNF136, EPAS1, E2F7, GLI2, E2F4, MECP2, PPARA, ZBTB6, NKX2-5, POU5F1, SMAD2, TBX5, ZBTB33, NR2C1, STAT5B, TFAP2B, ELK4, ZNF418, FOXD3, ZBTB14, ZNF24, EGR1, E2F5, NFKB1, KLF16, ZIC3, NFATC1, FLI1, PAX9, HOXD1, ESRRG, OVOL1, SMAD3, CEBPA, E2F6, ZSCAN22, LHX4, HESX1, SIX4, KLF12, ARID5A, SIX1, XBP1, ATF2, NR5A1, CRX, LHX6, ERG, KLF13, KLF9, UNCX, HEY2, SRY, NKX6-1, ARX, CTCF, ZFP28, ZNF382, NKX2-8, PBX1, THRA, MBD2, ETV2, PBX2, JUN, CREB3, INSM1, EGR3, PITX2, RXRA, IRF2, NOBOX, HOXB7, SOX1, GCM2, ZNF708, SP2, TFAP2A, DLX2, MSX1, TEAD4, TBX1, ZNF134, FOXC1, ZNF322, BARX2, THAP11, GLIS2, STAT3, FOXJ2, HSF4, ZNF76, ESRRA, PRDM1, HOXB9, STAT1, TFAP2C, CEBPE, SP4, ZNF282, ZSCAN4, LHX9, ZEB1, SIX2, HOXC9, ATF7, GCM1, CEBPD, MAFB, DBP, HOXA10, FOXO4, BCL6B, SP3, FOXA3, ZNF317, MYBL1, HIC1, TFEC, NEUROG1, CREB5, SOX9, MNX1, RORB, PTF1A, FOS, HES1, ISL2, HOXA1, NFATC3, ATF4, TBX3, POU6F1, FOXO3, MAFK, GLI3, ZBTB18, RARA, SOX5, RAX2, ZNF586, NFIC, ZNF549, TCFL5, ZFP82, SPIC, ZBED1, ZNF331, ID4, NFYA, PAX2, ATF1, REL, DLX3, MEIS3, GRHL1, HOXB3, HOXB6, ZNF281, HINFP, SP1, BACH1, PRDM14, ZBTB48, MEOX2, RUNX3, ASCL2, FOXA2, FOXM1, GSC, ZNF324, MAFG, NR1H4, RFX3, ZNF274, LBX1, PAX6, NFAT5, BHLHE22, NKX3-1, THRB, NR2F6, DLX1, ETS2, TP73, FIGLA, NFYC, LMX1B, ZNF528, ZNF354C, POU2F1, ZNF121, FOXC2, SALL4, ZNF146, POU4F1, TEF, HNF1A, RUNX1, ETV1, NFKB2, ZBTB17, ATF3, NRF1, GATA2, NKX3-2, MEF2A, GFI1, RBPJ, MAZ, MEF2D, POU6F2, BCL11A, HIC2, LHX2, NFIA, CENPB, TFAP4, TP63, RHOXF1

Column: 41467_2020_18035_MOESM6_ESM.xlsx-Figure_2b-hsapiens_ensembl_gene_id
Genes (589): OSR1, GATA4, LHX2, ZBTB48, KLF14, ZNF436, FLI1, BCL6B, KLF16, GCM2, GLIS1, MYC, TEF, RFX2, ZNF708, LHX4, NFATC1, ZNF146, TCFL5, TEAD1, HOXA4, MXI1, ELF2, ZNF554, ZNF281, NR2F6, NR4A2, NRF1, MYCN, TEAD2, GFI1, NKX2-1, ATF4, NR1H3, SOX13, ZNF547, SOX3, ZNF354C, LHX1, PBX1, BATF, VENTX, HOXD9, RORB, NFAT5, NANOG, HOXC12, MAFK, GATA2, TWIST2, XBP1, FOXO4, HIF1A, NR2F1, SREBF1, RAX2, ZNF528, SRF, SMARCA5, ATF7, CDX1, POU5F1, TFCP2, THAP1, HNF1B, OTX2, SOX4, KLF12, ASCL1, RFX7, MEF2D, ZNF335, SIX2, SIX6, HLX, NFE2, THRA, HES1, HNF1A, BHLHE22, IRX2, TFAP2B, FOXH1, GATA6, SOX11, IRX3, TFAP2C, MEIS1, ATF2, GLIS3, MEF2A, NR1H4, PRDM1, NR2E3, RUNX3, TP53, CTCF, ESRRB, HSF1, HOXB4, GBX2, CPHXL, DLX4, GMEB2, SREBF2, NKX2-4, OVOL1, ASCL2, ZNF35, FOXQ1, NFATC3, HINFP, FOXP1, EGR1, SOX17, TWIST1, HOXD8, PLAG1, ID2, FOSL1, MSX1, PITX3, INSM1, HOXB13, ZNF250, MAFB, IRX4, MLXIPL, CREB3L1, POU6F2, TLX2, FOXM1, NFYC, DMBX1, ZNF140, ETV4, ZSCAN26, ESR2, E2F8, FOXC1, CEBPA, TFEB, SMARCA1, MAFG, ZNF680, ETS1, DLX6, HEY2, ZNF563, AR, VEZF1, ZEB1, MGA, HOXB9, SOX5, ZSCAN4, EGR3, TBX5, ARID3B, ETV5, ZBTB7B, SOX6, GSX2, CENPB, ATF1, NKX2-5, ZNF264, GBX1, NFYA, ZNF24, IRF6, ZNF41, ZNF322, ETS2, GABPA, FOXD2, ARX, ZNF331, ZNF490, NR2C1, DBP, SHOX, NR3C1, MSX2, POU4F2, STAT5B, ERF, GRHL1, HOXA1, HLF, FOXJ3, ZBTB18, KLF5, BBX, OLIG3, NFIC, ETV6, MECP2, NKX3-2, LMX1B, ARNT, GSC2, HOXD13, ISL2, ZNF136, MTF1, CEBPG, MIXL1, RUNX2, JUN, NPAS2, ZBTB3, SP8, THRB, RHOXF1, ZSCAN22, SOX18, MBD2, SOX12, TBX3, ZNF423, OTX1, AHR, ELF4, ZNF76, TBP, TFAP4, BARX2, KLF4, POU5F1B, HESX1, BACH1, LHX9, HBP1, NFE2L1, IRF2, BATF3, RUNX1, ZIC3, ZNF85, FOXO6, PITX2, RREB1, E2F1, HOXD1, RFX3, NKX3-1, HOXB2, BHLHE41, PTF1A, RARA, NR5A2, TCF12, EGR2, RXRB, GRHL2, CTCFL, SOX8, FOXB1, ELF3, EMX2, NR1D1, ZNF816, HES7, NKX2-8, RARB, NR2E1, ZNF354A, FOSL2, ZNF143, ESX1, FOXJ2, HOXB7, TEAD3, ZNF502, FOXG1, UNCX, MITF, LBX1, NR4A1, MAX, ESRRG, SP3, LHX6, MEOX2, SOX15, LHX8, RFX5, PRDM14, SP2, NFE2L2, ISL1, POU2F1, PPARG, HOXB3, HOXA7, RBPJ, RARG, NEUROG2, ZFP82, HES2, ZNF410, ZNF317, SOX1, SALL4, GMEB1, CDX2, FOXP2, ZIM3, RFX1, E2F7, HSF4, ID4, PROX1, USF2, HOXC13, ZNF768, HOXA9, KLF7, HOXC9, ZFP28, ATF6, NFKB1, HIC1, BARHL2, EOMES, HMX1, SOX9, ZNF582, DUX4, POU3F1, SP4, PATZ1, LIN54, KLF6, PAX6, CBFB, FOXD3, HNF4A, NR2C2, POU2F3, ZNF586, STAT5A, ZBTB14, ZBTB7C, RXRA, ZNF467, CREB3L2, SPIC, RFX4, ZNF8, HOXB5, ZNF382, SIX4, STAT1, SOX2, CUX2, RORA, FOXK1, ARID3A, BARX1, IRF7, ALX1, HDX, HOXC10, ZNF667, MEIS3, EPAS1, ELK3, ZNF740, MYB, ZNF384, NFIL3, ZFP42, ATF3, SPZ1, NFATC4, TBX1, JUND, HOXB8, DLX1, REL, ZNF121, NFIX, VDR, SRY, TEAD4, E2F6, NR1I3, NR2F2, ZNF449, ELF1, ARID5A, PKNOX2, REST, DUXA, POU2F2, YY1, TCF7L2, HSF2, STAT6, ZBTB7A, ETV2, ZFX, ERG, MAFF, ZNF549, HOXB6, MYBL2, IRX5, EMX1, MLX, MLXIP, ZNF341, ZNF329, CEBPB, PRDM6, GLIS2, GATA5, MNT, AIRE, SOX21, HMX2, ELK1, NFKB2, STAT2, LBX2, TCF7, ZSCAN31, ZNF282, NR3C2, EVX2, NKX6-1, ZNF260, BMAL1, CREB5, CEBPD, ZBTB33, PAX9, LMX1A, ZBED1, GLI2, RELB, IRF9, WT1, POU3F2, TGIF1, PHOX2B, NFATC2, MZF1, NRL, HIC2, PRRX2, EN1, ZNF350, CREB1, BHLHE23, PDX1, ETV3, TAF1, ARID5B, ESRRA, E2F2, MEIS2, STAT3, MNX1, HOXA10, JUNB, ETV1, IRF1, CREM, NEUROG1, NR5A1, ZNF324, OLIG1, DLX2, VAX1, FOXD1, ZNF274, OSR2, NKX1-2, KLF1, ELK4, MECOM, TP63, TP73, ZNF263, IRF8, TFAP2A, TCF7L1, SMAD3, IKZF1, TCF4, MYF6, ZNF18, CEBPE, GCM1, PPARA, IRF4, HMBOX1, ZNF134, FOXC2, NR6A1, HEY1, SMAD2, ARGFX, MAZ, FOXO3, CRX, FOSB, ZNF770, CREB3, SOX30, PBX3, CLOCK, FOXO1, FEZF1, FOXA3, POU6F1, HOXA2, ZNF214, ZKSCAN1, NOBOX, ZBTB17, SIX1, YY2, USF1, MYBL1, ONECUT1, TGIF2, LEF1, DLX3, ONECUT2, E2F3, PITX1, NFIA, LYL1, HOXA3, NKX6-2, SP1, TBX20, TFDP1, GATA3, PBX2, KLF13, HLTF, TFE3, ZNF394, JDP2, DLX5, PGR, IRF3, BCL11A, PKNOX1, E2F4, ZBTB6, BACH2, FIGLA, ZNF418, SMAD4, ZIC2, SNAI2, ZNF691, TFEC, KLF8, FOS, E2F5, MAF, KLF3, SOX7, THAP11, FOXK2, BCL6, KLF9, FOXA2, GSC, POU4F1, RELA, BHLHE40, CUX1, SNAI1, PAX2, NFYB, TCF3, ZNF257, TBX2, PAX5, EBF1, GLI3

Column: 41467_2020_18035_MOESM6_ESM.xlsx-Figure_2b-Ensembl_gene
Genes (590): NR2F2, HIC2, HINFP, BARHL2, EMX2, STAT6, ESRRB, EPAS1, FOXA3, POU2F1, MAFK, TEAD1, ZNF384, ZFP28, ATF1, RELB, ZNF8, PATZ1, PKNOX1, FOXK2, TFE3, PDX1, PBX2, IRF9, PTF1A, VEZF1, GFI1, ONECUT2, MEF2A, SMAD2, FOXJ3, SREBF2, SOX8, ZBTB7B, LIN54, ETV2, ZBTB48, HOXB9, ZNF691, NFE2L1, ELK4, OLIG1, HOXD9, MGA, PRDM14, HES7, BARX2, FOXP1, HOXB4, TCF4, MLX, ZNF563, ZNF331, ZNF264, SMAD4, FOXC1, NFATC1, EGR2, RBPJ, NKX6-2, RFX4, CTCF, LHX8, TEAD2, BACH2, TAF1, FOXK1, ALX1, RARG, ZNF816, ZNF528, SNAI2, IRX5, ZNF257, TBX2, ZNF708, SOX4, ASCL1, AHR, FOSB, GRHL2, SIX6, DLX4, FIGLA, TBX1, FOXO3, THAP1, NKX3-1, SOX18, ZBTB7A, TBX20, LHX9, NR1H4, FOXJ2, HMX2, GMEB1, ETS1, MEIS1, LBX2, MECP2, HIF1A, LYL1, E2F1, CTCFL, YY1, ZNF250, NR6A1, FOXG1, ZBTB18, ZNF76, ZNF281, ZNF418, HOXC13, FOXD3, GLIS3, MYBL2, ZNF322, HOXA4, ZNF140, JDP2, ZFP82, RFX2, ZNF134, NR1D1, ARNT, NR2E3, FOS, GMEB2, CEBPA, GATA4, TEAD3, GATA5, ZNF263, RAX2, ARGFX, TCF7L1, HOXD13, STAT2, TBX3, NKX2-5, ZBTB14, NEUROG1, CEBPG, NFATC2, THAP11, MXI1, NR1H3, MEIS2, ID4, POU2F3, HESX1, PPARG, GLI3, HLX, ZNF324, NKX2-1, PITX3, IRX2, ESRRG, MLXIP, BHLHE23, ZBED1, LMX1A, LEF1, MYB, BCL6, ZNF582, ELF2, ZSCAN31, HOXD8, MAX, GLI2, ZKSCAN1, SNAI1, SOX17, TFAP4, FOSL2, GSC2, TBX5, EN1, RELA, POU3F2, KLF4, CBFB, TCF3, CUX1, ELF1, ARID3B, DUXA, ESR2, TCF7, STAT5A, ZFP42, GATA3, GCM2, SOX12, ZIC2, WT1, ZSCAN22, HEY2, IRX4, CDX1, HOXA1, ZSCAN4, NR2C1, ZNF768, RHOXF1, SREBF1, KLF6, HMX1, ZNF282, ZBTB3, SOX2, E2F6, SP3, ZNF350, OTX2, ETV6, SPZ1, MYF6, XBP1, HOXB13, E2F4, PAX6, EGR3, RFX3, HOXB3, AR, MEOX2, ZNF586, SOX1, SP1, PRDM6, FOXQ1, HMBOX1, HOXB5, POU5F1, ELK1, KLF5, EBF1, NFIL3, BHLHE40, ZNF274, HOXC10, JUND, DLX6, FOXD1, TEAD4, EGR1, MEF2D, SOX9, SRF, TP73, CEBPB, ARID5B, ARID3A, ATF7, NR3C1, FOXO4, NR5A2, HBP1, NR5A1, POU4F1, HNF1A, HOXB6, KLF1, TWIST1, IRF1, BBX, NFE2, NFE2L2, NR2C2, ZNF449, HSF1, TCFL5, CPHXL, LHX6, REST, ELF3, ERG, FOXD2, FLI1, ATF2, SOX6, TFEB, RORB, BHLHE22, SOX5, E2F5, SPIC, NKX3-2, MAZ, ZNF214, HEY1, BCL6B, NR2F6, VDR, ZNF740, GSX2, TFDP1, NFKB2, ATF3, LBX1, MEIS3, ESRRA, GABPA, ARID5A, ZNF35, SP2, RXRB, NFKB1, TGIF2, MSX1, VENTX, IRF8, CENPB, ZNF549, POU5F1B, FOXO1, GATA6, ETV3, IKZF1, HDX, HOXC9, ZNF667, BACH1, ZNF136, ELK3, GSC, ZSCAN26, FOSL1, HIC1, MIXL1, NEUROG2, TFAP2C, TCF7L2, KLF13, TCF12, RORA, SOX13, SOX3, YY2, ZNF423, ZBTB6, IRF7, TGIF1, STAT3, BCL11A, KLF16, DLX2, ZNF335, TFAP2B, TP53, TFCP2, KLF3, SOX30, HOXA3, SIX4, MNX1, DLX1, IRF2, EMX1, MYCN, HOMEZ, STAT5B, NR1I3, ZNF341, BHLHE41, SIX1, SHOX, NFIA, USF1, MECOM, ZNF502, ID2, FOXM1, MZF1, AIRE, HOXA10, HLTF, LHX4, ETS2, TFAP2A, DLX5, NPAS2, KLF9, HOXD1, MSX2, PHOX2B, EVX2, ISL1, GRHL1, NRF1, NFYB, GCM1, RUNX1, NFATC4, HOXC12, CREB1, PLAG1, IRF3, RXRA, NFIX, ZNF329, OTX1, ZNF24, NFAT5, HLF, KLF7, ELF4, SOX15, LHX2, BMAL1, RFX5, NKX6-1, SIX2, ZBTB33, CREM, ZNF260, FOXB1, REL, SRY, NANOG, KLF8, ASCL2, ZNF382, ARX, THRA, CREB5, BATF, USF2, PRRX2, NR2F1, HSF2, GBX2, PBX1, HNF4A, ZNF41, LHX1, MAFB, JUN, CREB3L2, CLOCK, OVOL1, FEZF1, NR4A1, NR2E1, POU4F2, DBP, ZNF547, HSF4, STAT1, ZNF121, IRX3, MAFG, FOXP2, SMARCA5, NFIC, ATF4, MBD2, NFYC, ZNF146, GATA2, GLIS1, PAX2, EOMES, E2F7, PBX3, TP63, RARB, IRF6, SP8, MNT, ZBTB7C, SMAD3, SOX11, FOXH1, CUX2, HOXB7, ETV1, JUNB, ETV5, NR3C2, NR4A2, DLX3, ZNF85, PPARA, ZNF394, HES2, GBX1, CEBPD, ZIC3, E2F8, BARX1, RFX1, SMARCA1, NKX2-8, HNF1B, ZNF354A, THRB, PAX5, PITX2, POU2F2, E2F2, NRL, MYC, ZNF354C, HOXB2, E2F3, CREB3, PGR, SP4, NKX2-4, HOXA7, PAX9, DUX4, HOXA9, OLIG3, ESX1, PKNOX2, HES1, MAF, ZIM3, HOXB8, NKX1-2, KLF12, TLX2, KLF14, TWIST2, SOX21, RREB1, FOXC2, ZBTB17, ERF, MTF1, TFEC, OSR1, POU6F2, ZNF490, UNCX, ATF6, ONECUT1, DMBX1, NFYA, CRX, BATF3, ZNF317, ETV4, POU6F1, HOXA2, VAX1, ZFX, MYBL1, ZNF554, CDX2, PITX1, RUNX2, LMX1B, MAFF, ZNF18, NFATC3, TBP, MITF, IRF4, RFX7, PRDM1, POU3F1, PROX1, FOXA2, ZNF143, ISL2, CREB3L1, ZNF467, SOX7, MLXIPL, GLIS2, ZNF436, RARA, TEF, ZNF680, OSR2, NOBOX, RUNX3, SALL4, CEBPE, FOXO6, ZEB1, ZNF770, ZNF410, INSM1

Column: 41467_2020_18035_MOESM6_ESM.xlsx-Supp_Figure_4b-name
Genes (362): CTCF, ZNF329, ZNF350, TP73, BACH1, E2F3, NKX3-2, SIX1, HOXB4, CREB3, HOXB9, MECP2, ZSCAN31, HMBOX1, SOX8, TCFL5, BARHL2, REST, FOXG1, NFIL3, LHX2, HOXA9, ZNF667, BATF3, GFI1, TEAD2, NEUROG2, ZNF250, ZNF449, MBD2, PITX3, AIRE, SMAD3, CREB3L2, ZFP42, ESRRB, PPARA, RHOXF1, HOXA1, NKX1-2, CLOCK, NRF1, MTF1, NR1I3, VENTX, FOXC2, GMEB1, ISL1, SOX11, RFX3, RELA, CEBPD, ZKSCAN1, MEIS3, ZFX, SPIC, SOX13, FOXK1, ZNF214, ETV1, CDX1, ZBTB7C, RELB, CREB1, NR2F2, HNF1B, ATF4, CENPB, PRDM1, POU3F2, ZNF8, SMARCA1, DLX6, GLI3, ZSCAN22, PAX6, BCL6, ZNF335, FOS, NR4A2, STAT3, ZNF770, ZFP28, BHLHE41, E2F8, DMBX1, HES7, CDX2, ZNF41, PGR, HIC1, HIC2, PROX1, NR5A2, IRF7, THAP1, HMX2, FOXJ3, NFKB1, ZNF740, ZNF317, DLX5, NR1D1, TFAP2A, MYF6, BACH2, ZEB1, HOXC13, ZIC3, DLX3, PBX1, NR2C1, NKX3-1, ZNF260, ARID5A, NR2F6, BHLHE23, POU5F1, RREB1, NRL, ELF3, ETS1, ZNF257, TWIST2, TCF7L1, MXI1, ZNF274, FOXQ1, POU5F1B, ZNF547, RORA, HNF4A, TBX20, ZNF423, HOXB13, DBP, PAX5, TFE3, ZNF140, ZNF418, TAF1, MAFB, PRDM6, NFATC4, ZNF322, SMARCA5, ETS2, HOXD1, NFIX, TFCP2, SALL4, TFAP2B, IKZF1, MYBL1, STAT1, IRF4, ARID5B, RORB, HINFP, ATF6, HOXC12, NFYA, PAX2, ESRRG, ZNF490, HLTF, HOXC9, NFATC1, RUNX2, BARX2, AHR, POU6F2, ZNF708, SRF, NR2E3, POU4F1, NKX2-1, PLAG1, ZNF554, SNAI2, ZNF341, NFAT5, NKX2-4, RFX5, POU3F1, ZNF85, PBX2, NR1H3, VDR, MZF1, IRF9, SOX15, SOX9, ZNF18, HOXD9, KLF13, ZNF816, LHX8, ESR2, ZNF410, DLX1, ZBTB18, ATF2, RARB, HOXB6, POU2F1, SOX21, ZBTB7A, FOXJ2, PHOX2B, STAT5B, VEZF1, NKX2-8, THRA, EGR1, ZNF24, FIGLA, AR, TFEB, GCM2, HOXB8, MEF2A, ZNF436, ZNF264, IRF3, NR1H4, SRY, TFAP4, YY2, PTF1A, CBFB, ZNF586, NR2F1, SMAD2, HLF, GLIS2, KLF8, NR6A1, REL, RARA, EBF1, MYC, BCL6B, LHX6, SP4, FOXC1, PITX2, RBPJ, HES2, MAFF, ARID3B, ZNF582, ARID3A, ZNF384, LEF1, THRB, GLI2, ZNF354C, HSF2, NR2C2, ZBTB14, SOX4, NR2E1, HOMEZ, KLF5, NFIC, ZNF324, ZNF680, ZNF331, ZBTB33, XBP1, MYBL2, FOXD3, ARGFX, FOXA3, ZNF121, GRHL2, NKX6-1, FOXO1, SREBF2, MYB, ZBTB6, ZNF281, ELF1, GATA6, NFATC2, TBX5, E2F5, FOXH1, TWIST1, ZNF143, DLX2, PAX9, KLF14, CEBPE, HIF1A, SIX4, ZNF394, FOXO4, TLX2, GCM1, SNAI1, MECOM, MEIS2, ZNF563, GMEB2, ZNF134, ZNF354A, ATF3, NKX2-5, YY1, ZNF136, BATF, ZNF549, HOXC10, DUX4, ARNT, LYL1, ZNF382, SREBF1, ZBED1, HDX, ZFP82, MAF, GLIS1, RARG, RFX1, RXRB, FEZF1, HLX, GATA2, ZNF528, TBP, STAT6, E2F7, MSX1, ZNF282, SPZ1, GLIS3, RFX4, HEY1, ZNF502, ZNF768, NFE2L1, OSR2, CREM, E2F2, SOX17, LIN54, ZIM3, PDX1, ZNF146, TBX3, INSM1, CUX2, ZBTB48, OVOL1, PRDM14, ZNF263, PKNOX2, ZSCAN4, HOXA10

Column: 41467_2020_18035_MOESM6_ESM.xlsx-Supp_Figure_4b-hsapiens_ensembl_gene_id
Genes (377): NFIL3, NKX3-1, NFATC2, ZNF667, ZNF554, PAX2, IKZF1, ZNF563, TFAP2A, THRA, RORB, ZIC3, ZNF394, ARID3B, HOXC10, HOXA10, SOX17, YY1, STAT3, NFAT5, FOXO4, ATF4, ZNF274, BARX2, ZNF708, NFATC4, ARNT, HOXB8, ETV1, POU5F1B, IRF9, GCM2, PROX1, ZBTB33, ZBTB7A, MECOM, TFCP2, ZNF324, NRL, SPZ1, ZNF418, THRB, CREB3L2, MXI1, ARID3A, ZNF260, GRHL2, RARG, HMBOX1, IRF3, SOX12, XBP1, SOX21, SNAI1, SOX8, PDX1, CDX2, ZNF382, GATA6, ZNF436, POU5F1, THAP1, ZNF410, ZSCAN22, ZBED1, MTF1, ATF3, STAT5B, HOXB4, SOX9, GLIS2, HOXC13, ZFP28, ETS2, PRDM6, FOXO1, SMAD3, NFE2L1, SOX30, ZNF586, FOXA3, BACH1, TEAD2, OSR2, ZNF490, HNF4A, HINFP, ETS1, ZNF423, NKX2-5, HOXD1, ZNF140, ZNF134, MYC, PBX2, PITX3, GLI2, ZNF341, ZNF136, ZSCAN4, STAT1, BHLHE41, RELA, VEZF1, NR2E1, ARGFX, ZNF35, ZNF354A, SPIC, SREBF1, ZNF121, RFX4, SMARCA1, SREBF2, PKNOX2, LYL1, BCL6, ZNF24, CENPB, FOXD3, ZNF143, NR1D1, PGR, FOXJ3, SIX6, RARB, CEBPD, SP4, ESRRG, CREM, MAFB, EGR1, ARID5A, ZNF528, MAFF, DUX4, ELF1, ZNF549, NFIC, ZNF335, HLTF, HLX, KLF8, E2F8, BHLHE23, DBP, ZNF350, PHOX2B, SRY, NR2C2, SOX15, HOXA7, TCF7L1, NKX3-2, ZNF502, RXRB, CEBPE, RARA, DLX5, ZNF740, KLF14, NEUROG2, ESR2, FOXK1, ZBTB3, RORA, REST, HES2, E2F7, RELB, GMEB1, CDX1, SNAI2, NKX1-2, ZIM3, PITX2, CTCF, ZNF257, E2F3, ZEB1, NKX2-4, TFAP2B, DLX1, CBFB, HNF1B, AR, ZNF329, ZNF85, ZBTB7C, SIX4, CREB1, TBX20, ZNF322, ELF3, BATF, ZNF18, NFIX, SMAD2, PRDM14, LHX8, MBD2, VENTX, ZNF816, HDX, FEZF1, ZFP82, PAX6, MYF6, DMBX1, NRF1, DLX6, GLIS1, LEF1, NKX6-1, MSX1, TFE3, ZFX, HOXB6, ZNF146, ZNF41, NR2F1, HOXC12, ZNF8, ZNF214, ZFP42, NFKB1, FOXC2, ZBTB18, NR1I3, ZNF691, FOXJ2, ISL1, CUX2, TCFL5, MYB, SOX11, TLX2, RFX5, MECP2, TAF1, PAX5, ARID5B, RFX1, DLX3, FOXC1, ATF6, IRF6, ZBTB6, MEIS3, HOXD9, FOXG1, TP73, ZNF263, CREB3, HIC1, PRDM1, MYBL2, KLF5, PBX1, BARHL2, GCM1, FOXQ1, CLOCK, IRF7, LHX6, NFYA, OSR1, EBF1, ZNF547, FOXH1, GMEB2, GLIS3, TBX3, GATA2, ZNF354C, AIRE, SALL4, ATF2, NR2F6, NKX2-8, SOX4, RUNX2, HIF1A, SOX13, VDR, HOXA1, NR2E3, ZNF282, PPARA, TWIST2, NR5A2, NR2F2, ZBTB48, RREB1, ZBTB14, NR1H3, TBP, ZNF384, HLF, IRX3, NR2C1, PAX9, RBPJ, IRF4, BATF3, ZNF770, SRF, RFX3, STAT6, TBX5, PTF1A, BBX, ZNF250, GFI1, E2F2, RFX7, TFAP4, GLI3, POU3F2, POU2F1, MEIS2, ZNF680, OVOL1, HBP1, TWIST1, PLAG1, FOS, POU3F1, LIN54, HIC2, MEF2A, ZKSCAN1, HOXC9, ZNF449, ZNF264, ZIC2, ZNF582, MYBL1, HEY1, TFEB, RHOXF1, HOXA9, REL, SMARCA5, HSF2, ZSCAN31, ZNF317, HMX2, MAF, E2F5, NKX2-1, LHX2, NR6A1, ZNF331, CPHXL, KLF13, YY2, HOXB9, NR1H4, NR4A2, NFATC1, INSM1, HOXB13, BACH2, ESRRB, DLX2, POU6F2, FIGLA, ZNF768, MZF1, HES7, ZNF281, AHR, POU4F1, SIX1, ZSCAN26, BCL6B

Column: 41467_2020_18035_MOESM6_ESM.xlsx-Supp_Figure_4b-Ensembl_gene
Genes (378): SREBF1, E2F7, MXI1, AIRE, NFAT5, RORB, NKX2-4, OVOL1, HOXB13, IRF9, SIX1, ETS2, LHX2, ZNF547, SOX9, FOXC2, MYBL1, NR1H3, IRX3, ZNF257, RFX3, PKNOX2, REST, GMEB1, ZFX, PBX1, TFCP2, STAT5B, DLX3, DLX5, MTF1, SOX4, ZNF85, INSM1, CLOCK, RELB, OSR2, TWIST1, ZNF549, THAP1, LYL1, NKX2-5, YY1, IRF6, STAT1, HINFP, NKX3-1, RXRB, ZNF667, ZSCAN4, ATF6, ESRRG, NFYA, HOXA9, DLX2, STAT6, CREB1, ZNF384, HIC2, POU5F1, TCFL5, ZNF563, XBP1, ZBTB7A, NFE2L1, FOXJ2, NEUROG2, SOX13, PBX2, ESRRB, SOX12, ELF3, HLX, MAF, HIC1, YY2, BATF3, RARA, ZNF250, ZFP42, HDX, CREB3L2, KLF13, RUNX2, NR6A1, ZBTB14, ARNT, ZNF281, PPARA, NR1H4, KLF14, EBF1, FOXD3, TFAP2A, ETS1, ZIC2, GATA6, BARHL2, FOXA3, CTCF, MSX1, HES2, RHOXF1, NR2C1, NR1I3, PRDM6, SOX21, HNF4A, POU3F1, ZNF136, NKX2-8, GLIS1, BCL6B, ZSCAN22, NFATC1, PITX3, TFAP2B, ATF2, ZNF436, HNF1B, SMARCA5, RFX5, HOXB4, RREB1, ZNF264, ZNF143, GLI3, TBX3, PRDM14, MAFB, GCM2, NFIX, ZNF680, HOXC10, ZNF354C, ZFP82, ZFP28, E2F3, TBP, ZNF121, ZNF770, DMBX1, PHOX2B, NKX6-1, POU5F1B, ATF4, ZNF691, ZNF274, ZNF423, FOXJ3, SMAD2, ZNF410, PROX1, ZNF329, ZBTB18, SP4, MAFF, TEAD2, MZF1, NFKB1, FOXK1, POU2F1, FOXH1, CEBPD, THRA, NKX3-2, GCM1, MYC, NFATC2, CDX1, ZNF528, SPZ1, BACH2, SMARCA1, NKX1-2, RORA, DLX6, CBFB, ARID5A, ZNF586, ESR2, ZNF134, MYB, PITX2, ZNF502, HMX2, ZNF740, REL, NR2F2, RARB, FOXG1, ZNF354A, ZSCAN26, ZIM3, HOXC12, SPIC, ZNF24, SRY, PAX9, FOXO1, CUX2, SNAI1, SREBF2, HIF1A, ZEB1, HBP1, HEY1, MECP2, HOMEZ, FOXO4, ZNF140, MEIS3, ZNF18, BATF, HOXB8, IKZF1, NFIL3, POU3F2, DLX1, ZNF263, TCF7L1, SIX6, NRF1, ZBTB3, ZNF708, MYBL2, IRF3, MYF6, ZBTB33, ZNF282, CREB3, GATA2, VENTX, ATF3, SNAI2, VDR, LEF1, ZNF331, PAX6, IRF4, FEZF1, NR1D1, POU6F2, STAT3, PGR, ZNF382, IRF7, HOXC9, SOX11, VEZF1, FIGLA, AHR, CDX2, LIN54, THRB, TBX5, ZNF418, LHX6, SRF, ZNF324, HLF, ARID3A, RFX4, GMEB2, FOXQ1, ZNF214, CPHXL, HOXD9, ZNF394, HOXC13, E2F5, GRHL2, NR2C2, ZBTB48, TAF1, ZKSCAN1, BCL6, GLIS2, HOXA7, MEIS2, GLIS3, NR2E1, HOXA10, TLX2, ZNF146, RARG, ZIC3, GFI1, SOX8, ZBTB6, BBX, MEF2A, FOS, HSF2, HOXB9, E2F2, NRL, ZNF341, BARX2, ZNF8, HLTF, PDX1, PTF1A, NFATC4, RFX7, NR2F1, AR, ZNF490, POU4F1, PRDM1, MBD2, SOX30, SALL4, HOXA1, BHLHE41, OSR1, NR5A2, ARID3B, CENPB, GLI2, FOXC1, HMBOX1, NKX2-1, ZSCAN31, CEBPE, ARID5B, SMAD3, TBX20, ELF1, BHLHE23, HOXB6, RFX1, MECOM, ZNF260, ETV1, SIX4, TP73, RELA, KLF5, ZNF317, ZNF350, LHX8, TFEB, ZNF582, NFIC, BACH1, ZNF554, RBPJ, NR2E3, ARGFX, E2F8, ZBED1, TFAP4, SOX15, ZNF322, ZNF816, HES7, ZBTB7C, PAX2, TWIST2, PAX5, NR4A2, EGR1, PLAG1, DBP, CREM, NR2F6, ZNF41, ZNF449, ZNF768, ZNF35, KLF8, TFE3, DUX4, HOXD1, ISL1, SOX17, ZNF335
